Paper: PMC9249514
Source: Rummagene, which extracts columns of genes from supplementary tables. Genes are given as human symbols even where the study used another organism, and not in the table's order.

Column: BMRI2022-7892397.nxml--Node
Caption: also play a certain therapeutic role in the development of NCP, as detailed in **Table 2**  Network topological characteristics of key compounds and targetsC17PTGS2DPP4C32C13PTGS1NOS2PPARGNOS3
Genes (8): CKLF, DPP4, NOS2, NOS3, PPARG, PTGS1, PTGS2, SUPT20H
